Paper: PMC9292638
Gene lists read by software from the paper's tables and supplementary files (Rummagene). Names were converted to human gene symbols, whatever the organism studied; row order is not kept.

Column: NAN-47-1092-s002.docx-1-HGNC_Symbol
Caption: mean values, and the comparisons between groups and cohorts, see Table 1 and Table **S1**  Table S1‐S13  Click here for additional data file
Genes (27): DMD, SOS1, ANK2, ARHGEF7, TTN, BIN1, PHKA1, MBNL1, PRNP, MAPT, DMPK, KL, CLCN1, MAP3K7, SNCA, RIPK1, CPEB4, LDB3, APP, CAPN3, MBNL2, CACNA1S, HSPB2, KIF13A, TARDBP, SIX5, INSR

Column: NAN-47-1092-s002.docx-6-Unnamed_0
Caption: mean values, and the comparisons between groups and cohorts, see Table 1 and Table **S1**  Table S1‐S13  Click here for additional data file
Genes (6): LDB3, MAPT, SNCA, DMD, PHKA1, CAPN3

Column: NAN-47-1092-s002.docx-7-Gene_Symbol
Caption: mean values, and the comparisons between groups and cohorts, see Table 1 and Table **S1**  Table S1‐S13  Click here for additional data file
Genes (31): SYN2, TSPOAP1, SH3GL1, DNM1L, NAPB, SYT1, AMPH, NRN1, RIMS1, SYN1, SLC17A7, APBA2, ERC2, BTBD9, CDK5, SH3GL2, SYP, UNC13A, STXBP1, RAB27B, HTR2A, AP2M1, CALM3, DOC2A, PCLO, STX1A, DNM1, RAB3A, BLOC1S6, SNAP25, GRIN3A

Column: NAN-47-1092-s002.docx-8-Gene
Caption: mean values, and the comparisons between groups and cohorts, see Table 1 and Table **S1**  Table S1‐S13  Click here for additional data file
Genes (23): GULP1, ABLIM2, SYP, GABRA2, BSN, CALB1, PCLO, SLC17A7, SNCA, GRM5, SYN1, GABRD, GRIA1, SNAP25, DDN, AMIGO1, ARPC5L, GABRG2, GABRA3, SLC1A1, GABRG3, HOMER1, FRMPD4

Column: NAN-47-1092-s003.xlsx-TableS7-Gene_Symbol
Caption: (the list of genes included in each cluster are given in Tables S8 and **S9**)  Table S9  Click here for additional data file
Genes (611): RGS2, RCL1, TNFRSF12A, PPIC, DLL1, SLC32A1, PPP1R3D, TTLL4, TMEM98, IRF7, PARP12, CNTLN, KANK4, SLC25A13, PERP, MBD6, FLI1, FLT1, RELT, PTPRM, IFIT5, SHISAL2A, HMBS, SYCE3, BBS9, BLOC1S5, POMC, NCKAP5, ERBIN, GPBP1L1, RSAD2, ITGA1, SAR1B, PBX3, TUBB6, HNRNPF, LSS, PHKA1, PDCD1, ANAPC16, OSBPL9, MARVELD1, EMCN, CYYR1, PMEPA1, BDH2, KDSR, KCNH2, PCTP, ZBED3, ST6GALNAC1, ITPKB, COLEC12, RNF130, TDRD3, NEXN, KCNH8, MID2, OMA1, POU3F4, ABCB7, SMAD6, GIMAP1, SPOCK3, WIPI1, CYB5R2, NACC2, TRIM73, C1orf54, ST3GAL5, DIPK1C, MC1R, CDH23, SHROOM4, RELL1, ISG20, KCNJ2, SGK3, PEPD, IKBKB, CLEC14A, SMIM10, NBEAL1, NKX6-2, SOAT1, SLC20A2, AS3MT, FGR, TMEM229A, HIGD1B, SLC12A7, HPN, NET1, PEAK1, TNKS, LDLRAD4, SLCO2B1, ID1, NINL, FRAT2, TBL1X, CA12, LAT, ATP10A, TTC7A, BTN2A2, RORA, DLC1, GBP3, VANGL1, PLCB4, RND2, SERPINB1, NOSTRIN, CPQ, PTPRCAP, MTMR10, COL9A3, CA2, HEG1, CARD8, TMCC3, METTL8, RPS27, ITIH5, DENND1B, ARHGEF10, CFC1B, FOXS1, EHD1, DHFR, BCHE, ACVRL1, EBF1, CYBA, CLN5, FBXO30, CHD7, NCAPD2, FAM20C, EFNA2, SPSB1, DISP1, SPACDR, GALNT15, ADCY3, INS-IGF2, CCDC80, CCDC121, ACYP2, APH1B, DPY19L4, SINHCAF, TBC1D16, ANXA3, MFNG, ABCG1, MPZL1, CMC4, MYOZ3, PITPNC1, SPATA13, RHOB, AMPD3, CNTN2, RBPJ, TRPC3, EML4, NTN1, CLMN, CACNA2D2, MUSTN1, SRGAP1, SIK3, PNP, NKX3-1, LBR, APOL3, CFH, CNKSR3, MX1, DEPTOR, TST, IFI44L, CDR2L, LRRC1, FOXP1, CD9, CLEC3B, CORO7, ZFHX4, CILK1, DNM2, EMILIN2, SIX3, CPXM2, IVNS1ABP, ADM, MEGF10, SIRAL2, MYOF, KLHL13, KLHL20, TWNK, GGT5, GIMAP7, ONECUT2, FKBP2, CFHR1, ACHE, ELMOD2, ADAM15, CASP4, STING1, TNS1, ZNF396, SVIP, ST6GALNAC3, EPB41, SALL2, FMC1, INHBA, SERPINB6, NUDT12, MECOM, CLCN2, DRD2, PXK, BTG2, TES, CNMD, EDN3, SRARP, ITM2A, ITGB1, THSD4, CAVIN2, TAL2, FAXDC2, ATF3, LAYN, JHY, SLC16A1, IFITM2, ZNF260, MRPL34, LDB3, ANGPT2, IGFBPL1, TMEM235, PAWR, IQGAP1, MIA3, AZGP1, SV2C, PTPDC1, UACA, CLIC4, PEDS1, BCL2L11, SP110, GIMAP8, RCAN3, TOB1, MATN3, QDPR, ANXA5, CTPS2, FAM133B, MTUS1, CHADL, ICE2, DECR1, NXPE3, CAPN3, MIMS2, SLC31A2, GPX7, BBX, KTN1, PDPN, UBL3, DUT, PPP1R3B, DHRS13, ACTL6A, RBMS1, LYAR, PDZD8, ZIC4, RRAD, ADCY4, SRPX, SERPINH1, CD82, CPT2, RHOQ, KCNE5, PLD1, GPR146, PECAM1, GPAT2, ERG, BMP6, C19orf18, KCNJ10, NFE2L2, HLA-E, SRRT, LCA5, USP3, SELENOP, ZNF480, TMEM79, PCP4, CXCR4, GNG7, THBS2, SOCS6, EFNA1, DUSP1, NPC2, GJC2, CCND1, BCAT1, RGS16, HPSE2, HPDL, TBL1Y, GTF2IRD1, TGFBR2, IFITM3, PHKA2, HSPB2, GBP4, WWP1, TEP1, ZC3H12C, SRGN, SLC6A13, IFITM1, BCO2, ZNF366, PIM3, FN1, ELAPOR2, CFAP184, HS3ST5, SLC39A8, CENPQ, VASP, AR, RBPMS, CPT1B, AQP5, C19orf33, DPYSL5, BTBD7, SYNE3, OTUD7B, ARL13B, FZD10, RIT1, ASIC1, HAPLN2, RPS16, BHLHE41, RASGRP3, MCM7, GINS3, TMEM204, ACY1, PATZ1, CSRP1, LIPE, EPAS1, VEZF1, SLC38A5, SDHC, CDK2AP1, TFEB, ECE2, MGARP, PDE9A, CAPN2, CCNJ, EMP2, MOB3B, HSPB1, PALS1, COL1A2, SCARA3, TNFAIP2, APOC1, MPST, RERGL, CDH6, ANGPTL2, GM2A, LAMA4, GATD3, TTC39A, KIAA0586, LEF1, IFI27, ATP10D, ZFYVE19, CERS2, IL32, MITF, PLAT, SLC9A5, C6orf47, CAST, CD34, TCIRG1, B3GLCT, TRMT10A, PRCP, FAM222A, TRPT1, PIP4K2A, LPAR1, ATP6V0E1, MID1IP1, ADORA2A, GPR52, ABTB2, MYT1, NCSTN, NECAP2, OSBPL2, RCAN1, HLA-C, RHOG, LIFR, MAP6D1, GABPA, ANKRD13A, FOXF1, GNG11, FOXC1, CARD6, HERPUD1, SLC12A2, SPP1, ENDOD1, ZFHX3, NANOG, PEBP4, MAP3K3, APOLD1, ECHDC2, ELOVL5, UBIAD1, PTGDS, PCP4L1, LIMS1, C1QTNF5, CNDP1, FOXL2, MYRF, CCDC39, RABEP2, MINDY1, DTNBP1, SMTN, RBBP9, RNF122, TGFBR1, PDE10A, PENK, EYA1, CDIN1, ZIC1, RGS9, SMOC2, DIPK2B, COL9A2, GPER1, GPR4, GADD45B, ZFP36, NUDT8, LPIN1, ZNF93, KCND2, DMAC2L, VEGFC, HBP1, KRTCAP2, A2M, MCL1, ECI2, AAMDC, MTAP, GFRA1, TIPARP, NUDT5, SNCAIP, DHFR2, MTFR1, TARS3, AK2, C8orf44-SGK3, SLC9A9, CTTNBP2, MVP, TMEM87A, RALGAPA2, PLSCR1, HLA-G, RASD2, SLC48A1, SPARC, SCAF11, SCLT1, NOC3L, KLF2, NSMCE4A, B2M, HTRA1, CASP7, ICAM2, HLA-DPB1, IGFLR1, SAMD5, ADSS1, TANC1, ZFYVE26, ERMP1, DUSP16, OR7E24, GNRH1, TMEM86B, INPP5A, ELK3, LRRC49, RHPN1, MFAP3L, TAP1, HMGXB3, PCBD2, ZBTB1, TIMP3, SPATA6, KIAA1958, ZDHHC2, MAP2K3, SLC12A9, BSPRY, LHFPL3, CDK6, XAF1, PLOD3, TCF7L2, TNFSF10, ARPC1B, NFKBIA, MCAM, ITGA6, HEYL, AIF1L, CIT, SUSD2, CKMT2, IFNAR2, DDIT3, DOCK1, SLC22A23, OCLN, GMNN, PRKCH, INTS9, AP3B1, SYNE4, NT5DC1, CLEC2B, BTBD17, GCOM1, CYTH1, NRN1L, MCM5, TTC38, ISM1, RTKN, FAM110A, TTC12, SPRY3, RFXANK, PXN, HADHB, ATG4A, KCNJ14, CYP2J2, ABCG2, CMPK2, VWF, MPC1, RHOU, EPHX2, MTF1, CRABP1, NDE1, PSKH1, MRRF, MYL12A, C10orf143, C11orf96, RHBDD1, TMEM38B

Column: NAN-47-1092-s004.xlsx-TableS10-Gene_Symbol
Caption: DDS of unsupervised clustering and identified two clusters after Silhouette maximization (Figure 4C, Tables **S10**)  Table S10  Click here for additional data file
Genes (555): PRC1, GRIN3A, PTPRT, RND1, SRCIN1, MRTFA, DGKA, TUB, MEF2C, TPK1, SRRM4, RASD1, NANOS3, WIPI2, AP2S1, UAP1, ATP6V0C, TRAF3, LAGE3, DCBLD1, NTNG2, STXBP5, MAFB, KIF3A, SOHLH1, ASXL3, EFNB2, SPRN, RASA2, NECTIN3, CMTM1, UBL7, HOPX, CNRIP1, TIPE1, SPATS2, KCNH7, FOXD4, HPRT1, CEP72, NTN4, MIEF2, PLD3, LRFN2, PCMT1, PIP4P1, ZNF821, KIFAP3, RASGRF2, GPX1, NMT1, PKDCC, ANXA11, AKT3, ATP6V1C1, PLXND1, SHANK1, FAM81A, CCDC24, SAMD12, CAMK2G, HRK, MAPK8IP2, SEZ6L2, RAB15, ABCA3, PNMA1, TMEM160, NPAS1, PRKCE, SSTR2, THRB, PPP1R26, STX1A, MAPK10, SUSD5, PNMA6E, PPP1R37, TUBA4B, SGTB, RAB24, TM6SF1, GID8, PNOC, TMEM132A, ENC1, GPRASP1, SLITRK5, LMO4, FLOT2, NICN1, PCDHA13, UNC5A, CDH10, ZNF541, FSD1, NDUFAF5, PRPH2, OSCAR, CAMK1D, PPFIA4, PDE1A, PRICKLE1, KHK, CCDC85A, TGFBR3L, GNB1L, FXYD6, MAST1, FAM217B, RAB40C, SLC8A2, PPIA, CALM3, COA7, SYT1, CHRM3, TAFA2, BLVRA, PTPA, OPTN, CYP4X1, FADS3, TPI1, CCND2, IGSF21, PRSS1, CHRNA7, NBEA, TSPAN5, HCN1, GPR150, CDK20, TOLLIP, HS3ST4, CCL4L2, CAPNS1, DNM1, SLC45A4, ATP6V1G2, GOT1, DOC2A, UNC5D, RBFOX3, SBNO1, PDE4D, FGF12, PNMA5, STAMBPL1, EMX1, B3GALT2, ZNF48, CALHM2, GPR162, PLEKHM3, LRRC28, CAMK2A, NAA10, OPN3, DPP10, NELL2, FHIP1B, BAIAP2L2, PRSS3, SHROOM3, TCF4, FMN1, STK32C, FBXW9, BCL11A, ST8SIA5, HYAL3, FAM13A, PGM2L1, ANKRD46, CHML, BICDL2, ANKRD24, KLHL8, TTLL12, KBTBD11, SPATS2L, KRAS, ZNF697, SLC25A44, FAM162B, HK1, SYTL2, NREP, MATK, SERPINF1, CNN1, RTN1, TMEM132B, KCNIP3, DGKZ, PAK5, TTC9, MADCAM1, KAT14, INKA2, COL23A1, DCAF11, JAK3, LINGO2, C1orf21, ADRA2A, MYO5A, PPP2R2D, RTL6, ADAM11, CERS6, HTR1F, SPATA7, CEP170B, MYO15A, ZNF25, KALRN, GALNT9, LRRC73, OSBPL10, CSGALNACT1, NRN1, GRK6, OPCML, TSPOAP1, SULT4A1, POLR3K, ARRB2, SLC35F1, HTR2A, RTN4RL2, IFT57, RNF175, ATP6V0D1, FBXW7, PKP3, ADNP, JPH4, BEND5, DCTN2, MAPK11, GRM8, HERC1, PRKAA2, SETBP1, R3HDM2, NLK, GEMIN2, CUX2, GDAP1L1, CBX6, ABCC8, PLPBP, PAK1, SLC30A3, RASL11B, FRMPD4, ADGRB3, RGS6, DCAF4, ACOT4, GPR26, SERPINI1, MRTO4, DIRAS2, LRRC8B, PREP, CHRFAM7A, ADCK5, LRRC20, CLTA, LRRTM4, NAA30, SVOP, HECW1, TUBA1B, ADGRL2, TSHZ3, HTR5A, NMNAT2, HPCAL1, DDX10, MAPT, RASAL2, PI4KA, EPHA5, CA10, SLC39A10, BABAM1, ETS2, EPHB3, AP3B2, ORC4, KIAA1549L, FAM131A, ATRNL1, RHCG, DCAF6, MAPK8, OLFM1, LINGO1, C1orf115, SYP, SIDT1, GOLGA7B, SLC60A1, AACS, NCALD, SORL1, KCNT2, TMEM150C, FIGNL2, FMN2, ZMIZ1, ZFTA, GPR22, CAND2, PPM1L, CNTNAP2, TENT4A, COL12A1, BICD2, SNTB2, FIBP, GPM6A, MMP16, PLXNA2, FOXRED2, YPEL3, LASP1NB, VPS41, MPND, KCNK1, PIH1D1, PLEKHG5, MED10, TWF2, ZBTB16, MROH1, ADRA1B, GSK3B, GSTT2B, PDE10A, EHBP1L1, TAGLN3, SPINT2, EHD3, SNCA, SOBP, AGBL4, WDR26, PACSIN1, TPST2, RMI2, SLC4A1AP, PNMA3, NEGR1, EXTL1, ISLR, PPIP5K1, TNFAIP1, PSMD11, GDA, HIVEP1, PTPRK, TMIE, GAST, SPRED2, IMMP2L, IRS1, NUDT4, CA11, EMC3, TIAM2, NPTX2, ZFR2, CABP1, PCYOX1L, GRK2, CLSTN1, PSMG3, KCNC2, ZDHHC23, SGSM3, BICDL1, UBE2QL1, CDH13, FLRT3, GGA3, CDKL1, RFC2, COL24A1, DSN1, KHDRBS3, GABBR2, CCDC124, ARL16, CNTNAP5, NCAM2, RPH3A, TTC9B, FCRLB, PIK3R1, CTNNAL1, R3HDM1, MPPED1, HPS6, DENND3, TIMM17A, KCNMA1, GUCA1B, NFKBIE, ID2, PDZRN4, YPEL5, SLF1, TCERG1L, KIAA1217, TMEM183A, MYRIP, AMPH, FXYD6-FXYD2, CDH18, CHAF1B, ZDHHC21, GRIN2A, RGS4, RUNDC3A, EFHD2, TMEM70, GRK3, TAFA1, MYOM2, ABRACL, OXR1, ARHGDIG, CIDEC, SCAI, TTYH3, SMYD2, SHROOM2, TOMM40L, CHD5, LRRC4, NPM2, CCDC3, SLC4A10, CYS1, RAD23B, HSD11B1L, NUP85, MVD, LZTFL1, ABHD8, SAE1, SV2B, CREG2, PPP6R2, XKR4, STMN1, NPTX1, SREBF2, KCNK12, GNG3, OLFM3, CNTN1, CCK, GFOD2, BMAL2, CHN1, KCNJ6, SLC39A4, ST3GAL1, SATB1, KLHL18, SCN8A, MLLT11, DDX1, PPP2R5E, KCNJ3, MAPK14, NPTXR, CNIH3, KLC1, FAM3C, MICAL2, ATP6V1A, MAGI1, MYEF2, RSPO2, MBLAC1, NUAK1, SYBU, STRIP1, KIAA1549, TRIB3, MEST, MAL2, FAM234B, NEURL4, ADCY2, NECAB1, APBA2, C1orf216, BRINP2, FHL2, JOSD1, NIPAL2, LMTK2, KIF17, FARSA, UQCC4, TNFSF13B, SLITRK4, PCLO, SSBP3, PFKP, MELTF, DSTN, FAXC, OGG1, BEAN1, POP7, PKNOX2, GAP43, GPRIN1, CYP26B1, PTPRR, TMEM59L, KLHDC3, C11orf87, RAI2, ZNF786, CDKN3, RFTN1, PITPNM2, ELAVL4, SBF1, SH3GL1, TYRO3, C12orf43, NELL1, DCTN3, VSNL1, KIF21B, PLXNA1, CLOCK, ENSA, PDF, TRHDE, FBXL2, APBB1, IFITM10, ALAS1

Column: NAN-47-1092-s001.xlsx-TableS11-Gene_Symbol
Caption: unsupervised clustering and identified two clusters after Silhouette maximization (Figure 4C, Tables S10 and **S11**)  Table S11  Click here for additional data file
Genes (406): CARD6, BCHE, CHD7, RASL11A, SOX11, ZNF610, TTC38, ATP6V0E1, PLEKHA4, FOXS1, GIMAP1, ISM1, MTF1, CAMKMT, SALL2, SLCO2B1, RHBDD1, DPF3, DRD2, PEBP4, SIRAL2, PTPRCAP, IFITM2, TRPS1, TES, CYBA, PRTFDC1, CYYR1, CD302, DMAC2L, LAYN, GINS3, ATPAF1, ZNF710, MORC4, GFRA1, STMP1, SUCLG2, CMTR2, SPX, ITPKB, GNG7, ARPC1B, ADM, AR, VANGL1, LIMS1, SLC16A1, HIBCH, VAT1L, CXCR4, DIPK2B, UEVLD, DERA, ZNHIT1, SLC40A1, HLA-C, THSD4, SIX3, TMEM38B, TRIM61, AGPAT3, BAG3, MTA2, CDKN2A, CYP7B1, PHKA1, MOB3A, KRTCAP2, DIPK1C, SMIM10, PREX2, SDC2, A2M, ERC1, TSPAN12, EEF1A1, SNCAIP, PICALM, WWTR1, TIMP3, ORAI1, LRRN1, MOB1A, TJP1, FZD10, C19orf18, STK33, C11orf65, DHRSX, GNRH1, PDCD1, IRF7, TOR4A, ENOSF1, CCDC80, ZFP36L2, TIPARP, ZNF260, SGK1, WWP1, SRPX, SMIM30, DISP1, ICE2, NCSTN, CHST11, MAPRE1, ABHD4, LAPTM4A, ABCA1, DARS1, ZNF93, TMEM167B, LMO2, GPR52, SERPINH1, CA12, ZNF462, NECAP2, LIX1, DSEL, PTMA, C1orf198, SIK3, RBMS3, SAR1B, IRAG1, LFNG, CTPS2, MTFR1, EFNA2, PEDS1, ATP10D, BBX, UNC93B1, MXRA8, KCNJ10, MX1, GIMAP7, SPATA6, SPOCK3, IL13RA1, SYNE3, TRIM62, C1QTNF5, YBX1, LILRB4, SNX18, CD248, INSYN2A, SLC7A10, KDSR, NBEAL1, LIFR, SPON1, PPIC, GEMIN5, KLHL13, CRABP1, ENTREP1, TGFBR1, SPRY3, MAP3K1, PEAK1, RAI14, NFIA, NDST1, PAFAH2, DHODH, NUP37, SRGN, CILP, SPACA3, CMTM3, ANTXR1, PATZ1, ARL13B, MAGT1, ADCY3, COL25A1, INS-IGF2, ADAM15, ARHGEF40, RIT1, TCF3, HPDL, SLC14A1, NEXN, CCDC191, P4HA1, ASXL2, INHBB, WASF2, ZHX2, SUSD2, ZNF516, PDE3A, AQP5, USP3, SYCE3, TGFBR2, RP2, FOXO1, PTPRM, FNDC3A, LIMK2, CDK6, MBD2, LEF1, RSAD2, ZNF396, PINLYP, KCNE5, TOB1, H2AJ, IFI44, HSDL2, ASF1A, ST6GALNAC3, EML4, LRRC1, ASIC1, KANK1, HVCN1, C11orf71, COL1A2, VAT1, ZFAND4, STK26, EMILIN1, FAM111A, BNIP2, LMBR1, ACTL6A, CDH23, FAM114A1, LRP10, YIPF6, BTN2A2, IRF2, AP3S2, NOS1, FXN, FAXDC2, MPZL1, RELL1, RFXANK, RECQL, HEYL, HEY2, SCP2, HLA-E, SASH1, ZFHX3, SRGAP1, TENT5A, TBL1Y, SINHCAF, ELK3, ITGA1, COLEC12, ZBTB20, HMX1, IGF2BP2, STXBP4, SPARC, PSKH1, INHBA, OR7E24, TTLL4, ZIC4, CNMD, HBP1, ADORA2A, ANKRD45, CAVIN2, CARD8, PBX3, KIAA1958, NPL, EPHX2, ASCC3, ZSWIM6, GBP3, TCIRG1, ENKUR, CPXM2, NINL, MED14, ANKIB1, FBXO30, FN1, TCF12, HOMEZ, BDH2, GDF11, RGS9, IGFBPL1, AHCY, EBF1, CECR2, NUP93, CNTLN, UACA, PARP14, G3BP1, TMPRSS6, EYA1, ZNF480, FUBP3, NPC2, HP, ZFHX4, NFE2L2, ABCB7, PDLIM5, VEGFC, B2M, RHOQ, LHFPL2, COCH, PARD3B, SZRD1, NRN1L, FAM184B, SAMD9L, ABCG1, ANGPT2, TANC1, ZC3H12C, TMEM114, NCKAP5, BROX, PELI2, CACFD1, PDE9A, B4GALT1, MFNG, HTR2C, CDIN1, RNF135, JHY, PTPDC1, GNAL, SERPINA6, APH1B, SDCBP, PDE11A, FOXF1, HLA-G, BMP2K, DCAF17, YBX3, FAM120C, FADS2, EPS8, PNP, SPATA13, PTTG1IP, PARD3, APOC1, EDEM2, PENK, SERPINB1, MYOM1, NOL8, TTF2, POMC, SEC11A, S100A10, PLPP4, PDE10A, VASP, IFITM3, PRKCH, CFLAR, UBL3, C19orf33, TUBB6, RESP18, HTRA1, SULT1C4, THBS2, TBL1X, SLFN11, FGD4, CHST14, AP3B1, USP18, SOCS6, CLEC2B, ABCG2, ST3GAL5, LHFPL3, BBS9, RMDN1, PDPN, XAF1, CD38, PTAR1, CAPN2, CACNG4, TAL2, ABHD3, UBIAD1

Column: NAN-47-1092-s005.xlsx-TableS6-Gene_Symbol
Caption: enrichment analysis (the list of genes included in each cluster are given in Tables **S8**)  Table S8  Click here for additional data file
Genes (759): EPHA4, RASAL1, RIMS1, SAE1, MAP2K4, TMEM130, HTR2A, PCDH20, MRPL37, TAFA1, CBX6, DOK6, NEGR1, ZC3H15, SGSM3, STMN1, ASIC2, EEIG2, APBA2, JOSD1, COL24A1, SH3GL2, ASNS, FXYD6-FXYD2, CHCHD6, TUBB8B, RTN1, GPM6A, SBF1, CELF4, CALML3, FAM20B, SLC39A10, PTPRR, SH3GLB2, SLC35A2, ZWILCH, VKORC1L1, KCNMB4, LRFN2, ETS2, IQCJ-SCHIP1, POLR3A, SLC4A1AP, CNRIP1, HK1, UAP1, EPB41L4B, SYT17, BUB1B-PAK6, SPINT2, KCNQ2, NLK, MYCBP2, SYT16, GPR162, CATSPERZ, OPCML, STXBP5, KIFAP3, LASP1NB, NUDT4, THRB, SNX10, GABRB3, YWHAH, RNF175, CES4A, RASL11B, INCENP, PRSS1, PLEKHG5, TCERG1L, CLTA, SEMA4F, CA4, CA10, CDKL1, SRRM4, NRXN2, NPAS1, C14orf132, NCAM2, AP2S1, RGS6, ST8SIA5, TMEM70, CACNG8, COL23A1, PPP1R12A, KLHL23, CDK20, UCHL1, RSPO2, PDE4DIP, NUDT11, FAM81A, TPRG1L, UBE2QL1, MAPK8, BEX3, NRGN, NECTIN3, DLX1, NCALD, FEM1B, VXN, RFC5, ENC1, CITED1, NTNG2, SVOP, GRIN3A, PRICKLE2, PLPPR5, DOP1A, FNIP2, PCMT1, MPND, P4HA2, DLGAP1, BAIAP2, CMAS, SLITRK4, FDFT1, STMN2, ACOT4, NBL1, LCMT1, TNFSF13B, ID2, UBALD1, NR4A3, GDA, RNF24, KCNJ3, NAPB, LRRTM4, ADAM11, CHRFAM7A, CMTM4, TMEM108, VSTM2L, RAB15, SUSD6, SIRPB1, MNT, CHN1, BMERB1, C1QL2, MAPRE3, TSHZ3, FRRS1L, DSN1, AKIRIN2, BRINP2, BEX2, SSTR1, TSPAN5, AKT3, HCN1, CENPW, ARPC5L, PNCK, SPATA7, DCAF11, FAM153A, CNN1, AGMAT, C1QL3, NELL1, GABRA3, CHGB, LRFN4, ATP6V0C, DENND3, AP2M1, CCK, DCAF6, PHF13, NPTXR, KCNT2, TSPOAP1, SOBP, FBXO27, MSL3, SATB1, FMN2, TKFC, CCDC71L, PNMA3, UBE2D3, SAMD12, SLC7A4, FAM187A, BEND5, TLN2, DZIP1, R3HDM1, SOHLH1, TMEM178A, EPHA5, APMAP, FRMPD4, ST3GAL1, B4GALT2, DGKA, OSCAR, RASL10A, NT5DC3, ABR, YWHAB, BAIAP2L2, IL27RA, VWCE, CREG2, GFUS, NIP7, FILIP1, DCAF4, DHDH, LINGO2, UBE3A, NPDC1, FLOT2, DACT1, DNM1, FHOD3, RAPH1, AP3M2, MPP2, SSTR2, PHF14, SHANK1, CACYBP, CXorf49B, GOLGA3, TMSB10, TPI1, TMIE, NRN1, DMD, AMN1, ASS1, MICAL2, SNCA, DRC5, MON1A, CORO1A, SLC17A7, CNTN1, MED31, C1orf216, SH3GL1, SLIT1, OXR1, PKP3, SEMA6B, MOCS2, RAB36, MAGI1, TAFA2, TMEM59L, LZTFL1, MTA3, TMEM150C, NUDT14, OLFM3, CRYM, ABI1, PAK5, KCNMA1, NFIB, RWDD2A, PRRG3, SLITRK5, ACOT2, CEP72, QTMAN, XK, SDK1, NECTIN1, SYBU, TRHDE, SMIM10L2A, TASP1, TRUB1, OPTN, CDH9, TBPL1, NEURL1B, ADCY2, ACAT2, FAM131A, TNFRSF14, MED10, DAAM1, JPH4, NPTX2, PHF24, TOP6BL, EFNB2, TECPR1, PRKAR1B, PPP1R26, ZFP64, ATL1, TCF4, AMPH, AK5, HSD11B1L, CABP1, RFX3, KIF17, HAPLN1, HS3ST4, EIF3C, LAGE3, INKA2, TTC9B, DGKZ, MAST1, CACNG3, RASA2, CDH13, PNMA5, RMI2, CDH10, ABCA3, FOXK2, TMEM8B, BICD2, CD24, CLSTN2, LINGO1, CHL1, PRDM10, RASGRF2, TMEM160, SLC9A6, NOL9, UNC5A, MLLT11, UNC13A, SLC25A44, TGFBR3L, EOLA1, CRIP2, ATP6V0D1, CRMP1, PCYOX1L, GRIA3, PITPNB, SYT1, EXTL1, CSGALNACT1, CAMK2N1, CCND2, MMP16, CRACDL, CEP170B, COG1, KCNK1, FHL2, CAMK1D, AP2A2, NAA10, EID2B, ARL16, FZR1, FBXW7, BEGAIN, USP7, VPS29, SMIM10L2B, OLFM1, NPTX1, GRIN2A, NOL4, COL12A1, LRRC28, RAPGEF4, SYTL2, MESP1, STX1A, ATP6V1G2, DIO2, ICAM5, KRAS, DISP2, CNTN3, TYRO3, LMO4, PDE2A, SLX4, ARF3, FADS3, RAN, RTN4RL2, ITPKA, HERC1, MEST, ZDHHC23, RAB3A, PDE4D, HOMER2, STRIP1, SLC8A2, IFNGR2, GAST, MRTFB, SIDT1, SCN8A, PPP1R37, CLEC4G, DCP2, GRK3, MBLAC1, LRFN3, NAV3, PCDHA13, TUBB2A, GAP43, KALRN, FOXRED2, STXBP1, TIPE1, CEP15, TRIB3, EMC3, ENSA, ZNF667, DYNLL1, TUBA4B, MYRIP, MAPK1IP1L, PTPRK, NECAB1, PDZRN4, SCN2A, POC1A, GRAMD4, DENR, KNSTRN, UBA1, RIMBP2, RAB27B, SNAP25, EMID1, CACNB1, PARP8, CAMK2A, FXYD6, NELL2, SCN9A, SPRED2, PKNOX2, PITPNM2, CCDC24, ZFR2, VPS37B, RGS4, CCNA1, ANKRD46, TBC1D7, TOLLIP, CHRNA7, TSPAN14, FAM13A, GPR150, B3GALT2, BTBD9, RARS1, BYSL, WIPI2, ARHGDIG, FABP3, RTL6, KCNN2, CCDC85A, SLC4A10, ZFP1, WDR47, ATP2B4, NICN1, KCNJ6, SLC39A4, CCN3, CELF5, STYK1, STK32C, MYO16, RAB24, TUBA1B, C19orf12, ATP6V1A, CYP4X1, CALHM2, NPM2, DDX10, LHX6, SLC35F1, BRK1, MAFG, TUB, B4GALT5, RILPL2, VSNL1, SLC60A1, CDYL2, BABAM2, RFTN1, KIAA1549L, CYRIA, SLITRK1, C2orf80, SIRPA, TRAF3, CDH18, SPATS2, TMEM132B, CYP26B1, YPEL5, WDR26, GALNT17, ERC2, KAT14, PDF, ADCK5, MYADM, CAP2, PCDHA10, ASXL3, PRRT1, NMNAT2, CLIP3, HMGCS1, LRRC73, BMAL2, AGBL4, GNG3, RHCG, RASAL2, TBC1D24, NBEA, RNF2, SV2B, MYOM2, ZMIZ1, GNB1L, ANXA11, KIF3A, PGM2L1, SYN2, BICDL1, NUAK1, OSBPL10, BEX1, ST6GALNAC5, JAK3, TMEM54, EHBP1L1, DPF1, HECTD4, CDC42SE2, KBTBD11, RUNDC3A, UNC5D, NDFIP2, SPRN, STOML1, PLD3, SLC7A14, CERS6, SLC30A3, DNAJC2, LMO3, ADGRB2, PAK3, PPP1R13B, XKR4, GPRASP1, FAM3C, ARL15, SREBF2, GABBR2, FIGNL2, LRRC8B, FLRT3, RPTOR, KLC1, MBOAT7, AP3S1, KIAA1549, SMYD2, ZNF697, TWF2, GRIA1, BLOC1S6, EMX1, TUBB4B, XYLT1, HIVEP1, CYS1, EFHD2, ATF7IP2, ZNF184, KCNG1, PCDH19, ARHGEF3, RND1, PGBD5, C1orf21, CSMD1, HOPX, NETO1, PI4KA, CTNND2, WSB2, PRKCE, LOC728392, GOLGA7B, PIK3R1, LRRC75A, MAST3, CHD5, AACS, SHC2, MAPK11, CLSTN1, KIF21B, PSMB7, BSN, WNT10B, GNB4, RAD23B, MAL2, DNAJA1, FCRLB, LSM11, SKAP2, PANK2, COG8, ARMCX2, SETBP1, PLXNA1, MEF2C, CDK5, SERPINF1, KIAA0513, MPPED1, PDE1A, USP46, CNIH3, PRDM8, WDR54, BAIAP3, PAK1, ACP1, PRSS3, ELAVL4, ADGRB3, HPRT1, CCDC3, ST6GAL2, LYRM9, HBQ1, DUSP6, UBE2B, FBXW9, MTPN, HPCAL4, GPR26, SHANK2, PNMA6E, NANOS3, ARRB2, ZNRF1, ANKLE2, OGG1, HPCAL1, PNMA2, CHP1, RAP1GAP2, IGSF21, DCBLD1, VPS41, SRRD, EHD3, KCNH7, SERPINI1, HPS6, PPP2R5E, KHDRBS3, TUBA4A, GPRIN1, NFKBIE, GDAP1L1, PNOC, DIRAS2, COP1, ATP6V1C1, CALM3, BBLN, JPH3, PID1, SMIM29, CUL3, DOC2A, TTC9C, RAP2B, CDC6, SCN3B, MRTO4, SOCS7, MRTFA, PACSIN1, GNPTAB, FBXL2, DPP10, AP3B2, CMTM1, ABRACL, PCLO, PLXNA2, TMEM198, NAA30, SYN1, CFAP119, ADRA2A, NRCAM, ARMCX5, NMT1, CHRM3, PRPH2, ZNF541, GNG2, CA11, SYP, UBE2K, ADRA1B, TSPYL1, SCPEP1, YTHDF2, DNM1L, HRK, MATK, C1orf115, DSTN, ARL10, BEX5, SHC3, GPR22, DZIP3, CDKN3, ACVR2A, SULT4A1, PRKAA2, HMGCR
